Paper: PMC13723043
Gene lists read by software from the paper's tables and supplementary files (Rummagene). Names were converted to human gene symbols, whatever the organism studied; row order is not kept.

Column: v1.xml-Table_2-Characteristicn
Genes (5): CCDC6 ERC1 KIF5B NCOA4 ZNF438

Column: v1.xml-Table_3-Group
Genes (6): ALK BRAF EGFR KRAS RET ROS1
